Gene lists read by software from the paper's tables and supplementary files (Rummagene). Names were converted to human gene symbols, whatever the organism studied; row order is not kept.

Genes (6): CRYAB FDFT1 GCLM GPX4 LPCAT3 TCF4
Column: 41418_2022_1008_MOESM13_ESM.docx-0-Name
Caption: Green (RR820A, Takara). The used primers for qRT-PCR assays are listed in Supplementary Table **S2**  Supplementary Table S2

Paper: PMC9613693
